Paper: PMC12530291
Source: Rummagene, which extracts columns of genes from supplementary tables. Genes are given as human symbols even where the study used another organism, and not in the table's order.

Column: MEC-34-e17557.nxml-TABLE_1-Gene
Genes (7): DHX34, EP300, IL6R, IRS4, KIF21B, PRKAA1, ZDBF2

Column: MEC-34-e17557.nxml-TABLE_2-OXPHOS_complex
Genes (10): MT-ATP8, MT-CO2, MT-CO3, MT-ND2, MT-ND3, MT-ND4, MT-ND4L, MT-ND5, MT-ND6, ST6GALNAC4

Column: MEC-34-e17557-s002.xlsx-Table_S2-Gene
Genes (284): ACAT1, ACAT2, ACLY, ACSBG1, ACSBG2, ACSL3, ADD1, ADHFE1, ADIPOQ, ADRA1B, ADRB3, AHSG, AKR1B10, AKT1, AKT2, AKT3, ALDH1B1, ALDH2, ALDH5A1, ALDH6A1, ALDH7A1, ALDH9A1, ALDOA, ALDOB, ALDOC, ALK, ANGPT2, ANGPT4, AOX1, AP2B1, ARNT, ARNT2, ASIC2, ATP1A1, ATP1A2, BCL2, BUD23, C4BPA, C6, CAMK2A, CAMK2D, CAMK2G, CAMKK2, CCDC77, CCER2, CCS, CD36, CDH1, CDKN1A, CDKN1B, CEBPA, CES4A, CLCN2, CMC1, CMC4, CNTNAP2, COPS5, CPT1B, CUL2, CXCR4, DHRS7B, DHX34, DIO2, DNAJC15, DNER, EBF1, EBF2, EDN1, EDNRA, EGF, EGFR, EGLN1, EGLN2, EGLN3, EHHADH, EIF4E, EIF4EBP1, ELF2, ELOB, ELOC, ELOVL3, ENG, ENO1, ENOX2, EP300, EPAS1, EPHX1, EPHX2, EPO, ESRRA, ETV4, EXPH5, FABP3, FMO2, FOSL2, G6PC1, GAPDH, GAPDHS, GATA3, GNG2, GNGT1, GPX1, GPX2, GRB7, GSR, GSTO1, GSTP1, GSTZ1, HIF1A, HIF1AN, HIGD1A, HIGD2A, HK1, HK2, HMOX1, HNF4A, HTR2A, ICAM4, IFNG, IFNGR1, IFNGR2, IGF1, IGF1R, IGFBP1, IGFBP2, IKBKB, IKBKG, IL1A, IL1B, IL6, IL6R, IMMP2L, INSR, IRS1, IRS2, IRS4, ITGB8, KIF21B, KNG1, LDHA, LDHB, LEPR, LEPROT, LEPROTL1, LIPT2, LRRC8E, LSM7, MAD1L1, MAOA, MAOB, MAP2K1, MAP2K2, MAPK1, MBL2, MC4R, MDM2, MGST3, MIMS1, MKNK1, MKNK2, MMP2, MRPL52, MRPS15, MRTFA, MTOR, MYOF, NDUFB9, NFKB1, NFKBIA, NFKBIB, NFKBIE, NLRP2, NOS1, NOS2, NOS3, NOTCH1, NPPA, NPY, NRG1, NRP1, NRP2, OGFOD2, PDHA1, PDHA2, PDHB, PDK1, PDK3, PFKFB3, PGK1, PGK2, PIK3AP1, PIK3C2A, PIK3C2B, PIK3C2G, PIK3C3, PIK3CA, PIK3CB, PIK3CD, PIK3CG, PIK3IP1, PIK3R1, PIK3R2, PIK3R4, POLR2A, POMC, PPARA, PPARGC1A, PRELID3B, PRKAA1, PRKAA2, PRKAB1, PRKAB2, PRKAG1, PRKAG2, PRKAG3, PRKCA, PRKCB, PRKCG, PRKG1, PTGR3, PTPN11, RBFA, RBX1, RDH14, RELA, RINL, RPTOR, RWDD3, RXRA, RXRB, RXRG, SAT1, SAT2, SELPLG, SERPINE1, SFI1, SLC25A31, SLC2A1, SLC2A4, SLC38A4, SLC52A3, SNAI3, SOCS3, SOD1, SOD2, SOX4, SPRY2, STAT3, STK11, SULT2A1, SULT4A1, TASOR2, TBC1D1, TCOF1, TEK, TFRC, TGFB1, TGFB2, TGFB3, TGFBR2, THADA, TIMM8A, TIMP1, TMEM161A, TNC, TNF, TNFRSF11A, TNFRSF1A, TNFRSF1B, TPMT, TRADD, TRAF2, TRPV1, UCP1, UCP2, UCP3, UGT8, VEGFA, VEGFB, VEGFC, VEGFD, VHL, YWHAZ, ZDBF2

Column: MEC-34-e17557-s002.xlsx-Table_S4-Unnamed_2
Genes (127): ACSBG2, ADA, ADHFE1, ADRB3, AHSG, AKT1, AKT2, ALDH7A1, ALDH9A1, ALDOA, ALDOC, ALK, AOX1, ARNT, ARNT2, ATP1A1, ATP1A2, BCL2, BCL2L1, BNIP3, C4BPA, CAMK2D, CAMKK2, CCDC77, CCDC87, CDH1, CLCN2, CNTNAP2, DHX34, DIO2, DNER, EDNRA, EGLN1, EGLN2, EHHADH, EIF4EBP1, ENG, EP300, FMO2, G6PC1, GAPDHS, GARIN5B, GATA3, GPX1, GRB7, HDAC4, HK1, HK2, HMOX1, ICAM4, IFNGR1, IFNGR2, IGF1R, IGFBP1, IGFBP2, IL6, IL6R, INSR, IRS1, IRS2, IRS4, KIF21B, LDHA, LEPR, LEPROT, LEPROTL1, LRRC8E, MAOA, MAST3, MGST3, MKNK2, MMP2, MTOR, NLRP2, NOS2, NOS3, NOTCH1, NPY, NRG1, NRP1, NSMAF, OGFOD2, PDK3, PIK3AP1, PIK3C3, PIK3CB, PIK3CD, PIK3CG, PIK3IP1, PIK3R2, PIK3R4, POLR2A, POMC, PRELID3B, PRKAA1, PRKAB2, PRKG1, PTGR3, RDH14, RELA, RWDD3, RXRA, S1PR5, SAT2, SELPLG, SERPINE1, SLC25A31, SLC2A1, SLC2A4, SLC38A4, SLC52A3, SNAI3, SOD2, SPRY2, TASOR2, TATDN1, TBC1D1, TFRC, TGFB1, TGFB2, THADA, TNC, TRAF2, TRPV1, VEGFA, VEGFB, ZDBF2

Column: MEC-34-e17557-s002.xlsx-Table_S8-Gene
Genes (8): MT-ATP6, MT-ATP8, MT-CO1, MT-CO3, MT-CYB, MT-ND3, MT-ND4, MT-ND5

Column: MEC-34-e17557-s002.xlsx-Table_S9-Gene
Genes (10): MT-ATP6, MT-CO1, MT-CO3, MT-CYB, MT-ND2, MT-ND3, MT-ND4, MT-ND4L, MT-ND5, MT-ND6

Column: MEC-34-e17557-s002.xlsx-Table_S10-Gene
Genes (6): MT-ATP8, MT-CO3, MT-ND2, MT-ND4, MT-ND5, MT-ND6

Column: MEC-34-e17557-s002.xlsx-Table_S11-Gene
Genes (9): MT-ATP6, MT-CO1, MT-CO3, MT-ND1, MT-ND2, MT-ND4, MT-ND4L, MT-ND5, MT-ND6
